Paper: PMC12240862 (part 5 of 5)
Source: Rummagene, which extracts columns of genes from supplementary tables. Genes are given as human symbols even where the study used another organism, and not in the table's order.

Column: 41380_2025_2932_MOESM2_ESM.xlsx-Table_S32-Unnamed_1
Genes (1594): AAAS, AAGAB, AAMP, AARS2, ABCB10, ABCD4, ABHD12, ABHD15, ABHD2, ABITRAM, ACBD4, ACO2, ACOX1, ACP2, ACP5, ACSF3, ACSL6, ACTR1A, ACTR1B, ACTR2, ACYP1, ADAM11, ADAM15, ADAMTS6, ADAMTS7, ADAMTSL1, ADAR, ADCY3, ADCY8, ADD1, ADM, ADPRS, ADSS2, AFAP1, AFF4, AGBL2, AGBL3, AGTPBP1, AIDA, AKAP1, AKAP12, AKAP6, AKR1B1, AKT3, ALDH1A2, ALDOA, ALG9, ALKBH5, ALS2, AMDHD2, AMIGO3, AMPD3, AMT, AMZ1, ANAPC5, ANK3, ANKHD1, ANKHD1-EIF4EBP3, ANKIB1, ANKRA2, ANKRD11, ANKRD24, ANKRD54, ANKRD7, ANKRD9, ANKZF1, ANO9, AP4M1, APBB3, APEH, APLNR, APOBEC3C, APOC1, APOE, APOLD1, AQP5, AQP6, AREL1, ARHGAP1, ARHGAP20, ARHGAP22, ARHGAP27, ARHGAP9, ARL14EP, ARL17A, ARL17B, ARL3, ARL5B, ARMC6, ARMC7, ARMH1, ARMS2, ARPC2, ARTN, ARVCF, AS3MT, ASAP1, ASB16, ASCC2, ASF1B, ASH1L, ASIC1, ASPHD1, ASPNAT, ASTN2, ATCAY, ATF1, ATF4, ATF7, ATG9A, ATP23, ATP2A1, ATP5MC1, ATP5MC2, ATP5MJ, ATP5MK, ATRIP, ATXN2L, ATXN7, B3GAT3, B9D1, BAG5, BAIAP2L2, BCAN, BCAT2, BCL7C, BCO2, BCS1L, BDH2, BEST2, BET1L, BHLHE40, BHMT, BICRA, BIN2, BIN3, BLMH, BLOC1S3, BMI1, BORCS5, BORCS7, BPGM, BPIFC, BPTF, BRK1, BRME1, BRPF1, BSCL2, BSN, BST2, BTF3L4, BZW1, C10orf71, C11orf52, C16orf95, C17orf58, C19orf67, C1QL1, C1QTNF1, C1QTNF4, C1orf198, C1orf210, C1orf50, C22orf23, C2orf69, C2orf72, C3orf62, C5, C5orf15, C5orf34, C5orf47, C8orf58, CAB39, CAB39L, CABP7, CACNA1C, CACNB2, CACTIN, CALCOCO1, CALHM1, CALHM2, CALHM3, CALM3, CALR, CAMKV, CAPN7, CAPN9, CAPS, CARF, CASKIN2, CASTOR1, CATIP, CATSPERE, CBX1, CBX5, CBX8, CC2D1A, CC2D2A, CCAR2, CCDC116, CCDC12, CCDC134, CCDC137, CCDC157, CCDC24, CCDC30, CCDC40, CCDC43, CCDC51, CCDC6, CCDC71, CCDC82, CCDC88C, CCNF, CCNJL, CCSAP, CCSER2, CD14, CD164L2, CD2BP2, CD46, CD82, CDC20, CDC25A, CDC42SE2, CDCA2, CDH15, CDIPT, CDK10, CDK3, CDK5RAP2, CDK5RAP3, CDK6, CDKL3, CDKN1B, CDKN2A, CDKN2C, CELA1, CELF1, CELSR1, CENPK, CENPM, CENPO, CEP120, CEP170, CEP57, CEP68, CERS5, CFAP119, CFAP141, CFAP43, CFAP57, CFAP65, CFAP68, CHEK2, CHIC2, CHID1, CHMP1A, CHRNA2, CHRNA3, CHRNA5, CHRNB4, CHST12, CHSY3, CHTF18, CIAO3, CIMAP1A, CIMIP7, CKB, CLASRP, CLCN7, CLEC16A, CLK1, CLK2, CLK3, CLP1, CLPTM1, CLTC, CMYA5, CNNM2, CNOT12, CNOT4, CNOT9, CNPY4, CNTF, CNTRL, COA7, COA8, COG6, COL14A1, COL17A1, COL4A2, COLEC10, COMMD3, COMMD3-BMI1, COPA, COPRS, COPS7B, COPS8, CORO6, COX14, COX19, COXFA4L2, CPD, CPLANE2, CPNE7, CPSF1, CPT2, CR1, CR1L, CRB3, CREB3L4, CRELD1, CRHR1, CRLF1, CRTC1, CRTC2, CRYAB, CRYBA1, CSDC2, CSF2, CSK, CSKMT, CSNK1E, CSNK1G3, CSPG5, CSRNP2, CST7, CTDSP1, CTF1, CTNNAL1, CTNND1, CTTNBP2, CWC27, CXCR1, CXCR2, CXXC4, CYB561D2, CYC1, CYP17A1, CYP20A1, CYP2D6, CYREN, CYRIA, CYRIB, CZIB, DAAM2, DACT3, DAG1, DAGLA, DALRD3, DAPK3, DAZAP2, DBF4B, DBNDD1, DCAKD, DCP1B, DCST1, DCST2, DDIAS, DDX1, DDX17, DDX39A, DDX6, DEAF1, DEF8, DEGS2, DENND4B, DEPDC5, DEPTOR, DESI1, DEXI, DHPS, DHX30, DHX32, DHX34, DIP2B, DIXDC1, DLST, DMC1, DMGDH, DMWD, DNAAF19, DNAJB7, DNAJC1, DNAJC27, DNALI1, DNASE2, DND1, DOC2A, DOCK5, DOCK9, DPH1, DPM3, DRC4, DRC8, DRG1, DSCC1, DTX4, DUS3L, DUSP16, DUSP18, DUSP8, DVL3, DYNLL2, EBI3, EBNA1BP2, ECRG4, EDN2, EDRF1, EEF1AKMT2, EEF1AKMT3, EEF1G, EEF2, EFCAB13, EFCAB5, EFEMP1, EFNA1, EFNA3, EFNA4, EFTUD2, EGFR, EHBP1, EIF2B2, EIF3L, EIF4A3, EIF4EBP3, EIF4ENIF1, EIF4G2, EIF5, ELL, ELOVL1, ELP1, ELP6, EML1, EML2, EML3, ENDOD1, ENPP6, ENTPD6, EP300, EPB41L4A, EPB41L4B, EPHA3, EPN2, ERCC6L2, ERLN, ERMAP, ESPL1, EVA1B, EVI2A, EVI2B, EVL, EXOC7, EXOC8, EXOSC4, FABP6, FADS1, FADS2, FADS3, FAF1, FAM111A, FAM117B, FAM131C, FAM133B, FAM168A, FAM171A2, FAM180B, FAM186A, FAM187A, FAM219B, FAM229B, FAM53B, FAM76B, FAM89A, FANCA, FANCC, FANCD2OS, FANK1, FARP1, FARSA, FBF1, FBLN1, FBRS, FBXL19, FBXL5, FBXL7, FBXO22, FBXO42, FBXO46, FBXO7, FBXW10, FBXW2, FBXW9, FCER2, FCF1, FCHO2, FDPS, FDXACB1, FEN1, FES, FHL5, FIP1L1, FKBP8, FKRP, FLAD1, FMNL1, FMNL3, FNBP4, FNDC3A, FNDC3B, FNIP1, FOS, FOSB, FOXA3, FOXF2, FOXJ1, FOXJ3, FOXO1, FOXP2, FRRS1L, FTCDNL1, FTL, FUT2, FUT4, FUT5, FUT9, FYN, FZD2, G6PC3, GAL3ST1, GALK1, GALR3, GATAD2B, GBA1, GCAT, GDF9, GDPD1, GDPD3, GET3, GFAP, GGA1, GGA3, GIGYF1, GINM1, GINS1, GIT1, GJC1, GKAP1, GLB1L, GLMP, GLYATL1, GLYATL2, GMNC, GMPPB, GNA12, GNA13, GNAI2, GNAT1, GNG7, GNG8, GON4L, GOSR1, GPAA1, GPATCH11, GPATCH3, GPATCH4, GPBAR1, GPC2, GPD1, GPN2, GPR146, GPR19, GPR4, GPR63, GPR84, GPT, GPX1, GRAP, GRB2, GRIA1, GRINA, GRK4, GRN, GSN, GSTCD, GSTO1, GSTO2, GSX2, GTF3C6, GTPBP1, GYS1, H1-0, H3-3B, HABP4, HARS1, HARS2, HAUS3, HAX1, HBEGF, HCN3, HDAC9, HEATR5B, HEPACAM2, HEXIM2, HIBCH, HIC1, HIGD1B, HINT1, HIRIP3, HMG20B, HMGCS1, HNRNPA1, HNRNPK, HNRNPLL, HOMER1, HOOK2, HORMAD2, HOXC4, HOXD1, HSD17B14, HSPA4, HSPB2, HTR2B, HTRA1, HTT, HYAL1, HYAL2, HYAL3, HYI, ICA1L, IDNK, IER2, IFI6, IGF2, IGFBP2, IGFBP5, IGFL4, IK, IL17RC, IL20RB, IL40, IL6ST, ILF2, INA, INAFM1, INHBE, INKA1, INO80E, INPP1, INPP5J, INSR, INTS3, INTS5, IP6K1, IP6K2, IQCH, IQGAP3, IRAG1, IRAK2, IREB2, IRF2, IRF2BP1, IRF2BP2, IRF4, ISCA2, ISYNA1, ITGA11, ITGB4, ITM2C, JADE2, JAG1, JAK1, JMY, JPH1, JPT1, JRKL, JSRP1, JTB, JUNB, KANSL1, KATNA1, KBTBD4, KCNH2, KCNN1, KCTD18, KCTD2, KCTD9, KDM2B, KDM4B, KHK, KIAA0930, KIAA1614, KIF18B, KIF22, KIF26A, KIF27, KIF6, KIF9, KLC1, KLF3, KLHDC8B, KLHL18, KLHL24, KNTC1, KPNA2, KRIT1, KRTAP5-3, KRTAP5-4, KRTAP5-5, KSR2, KTI12, KXD1, KY, L3MBTL2, LAMB2, LAMC1, LAMC2, LAMP3, LAMTOR2, LAMTOR4, LATS1, LAYN, LCMT1, LEAP2, LENEP, LETMD1, LGALS2, LGALSL, LIF, LIMA1, LIMK2, LMAN1L, LMF1, LMNB2, LNX1, LPAR1, LPXN, LRCH1, LRCH4, LRIG1, LRMDA, LRP11, LRP6, LRRC25, LRRC37A, LRRC37A2, LRRC37A3, LRRC46, LRRC73, LRTM2, LSM7, LTAP1, LYRM7, LYRM9, LZTR1, MADD, MAF1, MAFF, MAGOH, MAL2, MAML2, MAMSTR, MAN2C1, MANSC1, MAP2K2, MAP2K5, MAP2K7, MAP3K12, MAP3K6, MAP4, MAP6D1, MAP7D1, MAPK3, MAPT, MARCKS, MARK3, MAST1, MAZ, MC1R, MCCC1, MCF2L2, MCHR1, MDH1, MED19, MED30, MED8, MEGF9, MEI1, MEIOC, MEIS3, MEPCE, METRN, MFSD11, MFSD12, MICALL1, MIEF1, MILR1, MKKS, MKLN1, MLH3, MLLT1, MLLT10, MLST8, MLXIP, MNMIP1, MOB2, MON1A, MORN3, MPHOSPH9, MPI, MPL, MPND, MPPE1, MPPED2, MPV17L2, MRI1, MRPL38, MRPL48, MRPL58, MRPS7, MSL2, MST1, MST1R, MSTO1, MTA2, MTAP, MTCH2, MTFP1, MTHFD1L, MTMR14, MTMR2, MTMR3, MTRF1, MTRFR, MTX1, MTX3, MUC1, MUSK, MVB12A, MVP, MXD4, MYBPC3, MYL11, MYL4, MYO18A, MYPOP, MYRF, NAA35, NAA38, NAB1, NAGA, NANOS2, NAXE, NBAS, NBEAL1, NBEAL2, NBPF1, NCAM1, NCAN, NCEH1, NCK1, NCKAP5, NCKAP5L, NCKIPSD, NCOA1, NDUFA11, NDUFA2, NDUFAF3, NDUFB10, NDUFS3, NEBL, NECTIN2, NEFH, NEK9, NELFA, NEMP2, NEURL1, NEURL1B, NF1, NF2, NFATC2IP, NFKB1, NHLRC4, NICN1, NICOL1, NIM1K, NINL, NIPSNAP1, NKAPD1, NKX2-2, NLK, NLN, NME4, NME6, NMNAT2, NMT1, NNMT, NNT, NOL12, NOP14, NOS2, NPAS1, NPC2, NPFF, NPRL2, NPRL3, NPTXR, NR1H3, NRBP2, NRDC, NRG2, NSD2, NSF, NSRP1, NSUN6, NT5C, NT5C2, NTN5, NTPCR, NUAK1, NUBP1, NUBP2, NUDC, NUFIP2, NUP160, NUP210L, NUP43, NUP85, NUPR1, OASL, OAT, OAZ1, OMG, OPA3, OR5AK2, ORAI1, ORMDL1, OSBP2, OSBPL9, OSGEPL1, OSM, OTOF, OTX1, OXLD1, P2RX4, P4HA2, PABPC1, PAIP1, PAPPA, PARL, PARP10, PATL1, PATZ1, PCCB, PCDHA13, PCDHGA11, PCDHGA12, PCDHGB1, PCDHGB7, PCDHGC4, PCDHGC5, PCF11, PCGF6, PCIF1, PCMT1, PDCD11, PDE3A, PDE6G, PDGFA, PDGFRA, PDXP, PEBP1, PELI1, PES1, PEX1, PFDN1, PFDN5, PGA5, PGF, PGLYRP1, PHETA2, PHF11, PHF12, PHF19, PHF5A, PHKG2, PHLDB1, PHOSPHO1, PI4KA, PICK1, PIGN, PIGV, PIH1D2, PIK3IP1, PILRA, PILRB, PIP5K1C, PIPOX, PISD, PIWIL4, PKLR, PLA2G3, PLA2G6, PLCD3, PLD1, PLEC, PLEKHA1, PLEKHG1, PLEKHM1, PLXNB1, PMM1, PMS1, PNKD, PNPO, PNPT1, POLI, POLN, POLR1C, POLR2F, POLR3H, POLR3K, POP5, PPA2, PPARGC1A, PPCDC, PPCS, PPIH, PPIL2, PPIL4, PPM1F, PPP1R16A, PPP2CA, PPP2R1B, PPP2R3A, PPP4C, PPP4R3A, PPWD1, PRCD, PRDM11, PRDM5, PRDM6, PRDX2, PRDX6, PRICKLE2, PRKAR2A, PRMT2IP, PRR14, PRR15L, PSEN1, PSMA4, PSMD1, PSMD13, PSMD5, PSMD9, PTCH1, PTGR1, PTK2B, PTMA, PTPMT1, PTPN23, PTPRF, PTPRJ, PTPRS, PUF60, PYGB, PYGO2, QNG1, QPCTL, QRICH1, QTMAN, RAB13, RAB1A, RAB25, RAB30, RAB37, RAB3IL1, RAD23A, RAD23B, RADIL, RAET1G, RANBP3, RANGAP1, RAPGEF6, RAPSN, RASSF1, RAVER2, RBBP6, RBM48, RBM5, RBM6, RBX1, RCBTB1, RELN, REV3L, REX1BD, RFC1, RFC5, RFPL2, RFX2, RHBDF1, RHOA, RHOBTB2, RIBC2, RIC8A, RIMKLA, RIT1, RMDN2, RMI1, RNASEH2A, RNF112, RNF113B, RNF123, RNF151, RNF157, RNF185, RNF212, RNF215, RNF220, RNF25, RNF26, RNF34, RNF4, RNF40, RNFT1, RNH1, ROM1, ROR1, RPEL1, RPF2, RPL18, RPL37A, RPP25, RPS2, RPS27, RPS6KB1, RPS6KL1, RPUSD1, RRAS, RREB1, RSL1D1, RSPO3, RSRC2, RTBDN, RTCB, RUNDC3A, RUNX2, RUSC1, RUVBL2, RXFP4, S100A13, S100A16, S100A2, SACK1E, SALL1, SAMD12, SAP25, SCAF1, SCAMP2, SCAMP3, SCAMP5, SCAP, SCFD2, SCGB1C1, SCGB1D4, SCRN2, SCT, SDCCAG8, SDF2L1, SEC14L2, SEC14L3, SEC14L6, SEC61G, SELENOH, SELENOM, SEMA3D, SEMA3F, SEPHS2, SERINC5, SERPINF1, SERPING1, SERTAD2, SETD2, SETDB2, SETMAR, SEZ6, SEZ6L2, SF3A1, SFI1, SFR1, SFXN2, SGCB, SGO2, SGSM2, SGSM3, SGTB, SH3BP1, SH3PXD2A, SH3PXD2B, SHARPIN, SHCBP1L, SHLD3, SIK2, SIRAL2, SIRT3, SIRT4, SIRT6, SIX5, SKA2, SKAP1, SKIDA1, SKOR1, SLC11A1, SLC13A3, SLC16A8, SLC16A9, SLC22A5, SLC25A17, SLC25A23, SLC25A26, SLC25A39, SLC25A41, SLC25A44, SLC27A3, SLC28A3, SLC2A1, SLC2A10, SLC2A9, SLC33A2, SLC35A4, SLC35E4, SLC35G2, SLC39A1, SLC39A13, SLC39A8, SLC3A2, SLC43A1, SLC4A9, SLC50A1, SLC5A11, SLC60A2, SLC61A1, SLC67A2, SLC68A1, SLC6A4, SLC75A1, SLC8A2, SLC9B1, SLC9C2, SLK, SLX4IP, SMAD3, SMAGP, SMARCAL1, SMARCC1, SMARCD1, SMDT1, SMG6, SMTN, SMUG1, SMURF2, SNAPIN, SNCAIP, SNIP1, SNRNP25, SNRPD2, SNU13, SNUPN, SNX11, SNX2, SNX31, SOCS1, SOX10, SOX8, SP1, SP2, SP7, SPACDR, SPAG6, SPATA18, SPATA2L, SPATA32, SPATA33, SPATC1, SPATS2, SPATS2L, SPG7, SPHK2, SPI1, SPIRE2, SPN, SPNS1, SPON2, SPOP, SPPL2C, SPRTN, SPRYD3, SRA1, SRCAP, SREBF2, SREK1IP1, SRFBP1, SRGAP3, SRP19, SRP68, SRR, SRSF2, SSBP4, SSH2, SSR2, ST13, ST3GAL3, STAG1, STAP2, STH, STK16, STK24, STK36, STMP1, STN1, STRN, STRN4, STX10, SUDS3, SUFU, SUGP2, SUMF1, SUMO2, SUPT3H, SVBP, SVEP1, SWSAP1, SYCE2, SYMPK, SYN3, SYNGR1, SYT11, SYT4, SYTL1, SZRD1, SZT2, TAB1, TAF2, TAF5, TAF5L, TAF6L, TAF7, TANGO2, TAOK2, TAOK3, TAPT1, TARBP1, TARBP2, TBC1D10A, TBC1D10B, TBC1D16, TBKBP1, TBX6, TCF25, TCF4, TCTA, TDRD9, TEF, TEKT2, TEN1, TEX44, THBS3, THBS4, THOC5, THRAP3, THUMPD3, TIE1, TIMM10, TIMM13, TJP3, TLCD3B, TLR1, TLR10, TLR6, TMA7, TMBIM1, TMBIM6, TMED10, TMED3, TMEM101, TMEM115, TMEM120B, TMEM125, TMEM140, TMEM167A, TMEM176B, TMEM179B, TMEM184A, TMEM184B, TMEM219, TMEM220, TMEM223, TMEM245, TMEM25, TMEM258, TMEM267, TMEM41B, TMEM53, TMEM59L, TMEM94, TMEM97, TMIE, TMIGD1, TMPRSS5, TMPRSS9, TMT1A, TMX2, TNFRSF11B, TNFRSF13C, TNFSF9, TNIK, TNIP2, TNRC6A, TOB2, TOMM40, TP53I13, TP53RK, TPM3, TRAF1, TRAF3IP2, TRAIP, TRAPPC13, TRAPPC6A, TREH, TREX1, TRIM23, TRIM35, TRIM47, TRIM65, TRIM8, TRIOBP, TRIR, TSACC, TSC22D4, TSPAN18, TSR1, TTBK1, TTC13, TTC24, TTC38, TTC9C, TTLL3, TTYH3, TUBB3, TUBD1, TUBE1, TUSC2, TUT1, TXNDC11, TXNDC12, TYW5, UBA52, UBA7, UBALD2, UBAP2L, UBE2B, UBE2L3, UBE2Z, UBE4A, UBL7, UBQLN1, UBQLN4, UBTD2, UBTF, UBXN1, UCP2, UFL1, UGP2, ULBP1, ULBP2, ULBP3, ULK3, UMPS, UNC119B, UNC13D, UNK, UPF1, UPK3A, UQCC3, UQCR10, UQCR11, UQCRQ, URB2, UROS, USP19, USP32, USP34, USP36, USP37, USP46, UTP15, UVSSA, VCAN, VDAC1, VHLL, VIL1, VMAC, VMP1, VPS54, VPS9D1, VRTN, VSIG10, VTN, WBP1L, WBP2, WBP2NL, WDPCP, WDR12, WDR55, WDR6, WDR74, WDR75, WDR91, WDR97, WFIKKN1, WNT3, WNT7A, WNT9B, WSB2, XPNPEP3, XPO6, XRCC3, XRCC4, XRCC6, YBX1, YDJC, YJU2, YJU2B, YPEL3, YWHAH, YY1, ZACN, ZAP70, ZBED11, ZBED8, ZBTB16, ZBTB18, ZBTB35, ZBTB7A, ZC2HC1C, ZC3H12D, ZC3H3, ZC3H7B, ZCCHC10, ZCWPW1, ZDHHC18, ZDHHC5, ZFP91, ZFYVE21, ZFYVE28, ZG16, ZKSCAN2, ZMAT2, ZMAT5, ZMYND10, ZMYND12, ZNF142, ZNF20, ZNF276, ZNF318, ZNF334, ZNF358, ZNF439, ZNF474, ZNF48, ZNF483, ZNF491, ZNF503, ZNF518B, ZNF589, ZNF605, ZNF623, ZNF625, ZNF629, ZNF646, ZNF668, ZNF688, ZNF69, ZNF691, ZNF700, ZNF707, ZNF763, ZNF77, ZNF771, ZNF778, ZNF785, ZNF789, ZSCAN21, ZYG11B
